Paper: PMC10792938
Source: Rummagene, which extracts columns of genes from supplementary tables. Genes are given as human symbols even where the study used another organism, and not in the table's order.

Column: 13148_2024_1623_MOESM1_ESM.xlsx-Supplementary_Table_7-Unnamed_62
Genes (949): VPS13D, GSN, URGCP, ECE1, CTNNA1, GPRASP1, EPB41, MEF2A, SYNGAP1, SRD5A1, C2orf72, PRRG4, NFYB, MRPS10, SPINT1, ARHGAP23, STXBP4, CTF1, LIN7B, ITPR3, ENDOD1, RNASE8, PDP1, PRKAR1A, SYNJ2, TRMT9B, ARF3, MRPL52, CCDC192, PLAT, E2F8, ANGPTL4, CASZ1, SLC16A6, SEC61A1, HMGA2, PKP1, DENND3, NHLRC1, HES3, EIF5, PPP2R2A, TMEM63A, ARHGEF19, SLC7A1, USP6NL, CDC14B, DDHD1, FTO, STK11, TGFB2, ZNF575, TACC2, YJEFN3, GRHL3, KIAA0319L, MAVS, PKP4, PTPN9, TAB1, ACVR1B, DZIP1, PEAR1, ERC2, ZNF853, ASAP2, GPR150, EHD2, NRP2, KDM2B, SMIM43, CSK, SOWAHC, SH3BGRL2, MSL1, LTA4H, MAPKAPK2, KIF13B, ZNF580, PCDHGC5, FAM193B, CPO, SFRP2, HSP90B1, WNT10A, PIP5KL1, ENPP1, PLPBP, KIF5C, POLR3E, MAP3K7, CCDC85B, MET, NDFIP2, CCDC9B, FBXO24, SPRED3, EPG5, PHLPP1, SLC22A8, PTPRF, PGM1, PHLDB1, NADK, SLC35D1, ITGA5, APAF1, MLEC, EPS8L2, ZFP36, C20orf144, PHC2, HADHA, BPGM, EAF1, SH3RF1, RPS27, CD276, MAP3K11, TRAK1, YWHAE, RUNDC1, DLG5, CDH3, RUNX1, CCDC102A, LITAF, DENND1B, GOLIM4, IFFO2, CUX1, RBPJ, OTX1, ARF1, CEP43, CXCL12, METAP1D, MED9, TACC1, BMP2, GPR153, IER5, PLAC1, CENPS-CORT, DKK3, COX7A2L, PHB2, TMEM184B, SKIL, GLUD1, SMPD3, RBMS3, AKT2, RPRD1B, LURAP1, L3HYPDH, TRIOBP, TPD52, ADD1, SDCBP, CAV2, PXN, MAPK7, ACTN1, EPHB3, SLK, SLC37A4, LASP1, MIDN, MGA, RAD9B, SYNE4, DNAJC3, TSPAN14, ADGRL3, ETV6, RNF225, DVL3, SLC4A4, ANAPC16, NR2F6, DUSP2, CTIF, RPS6KC1, BORCS5, EPB41L2, HIVEP1, CDK2AP1, SLC16A1, MYL12B, PLA2R1, AXIN2, TENT4A, MAP4K4, PADI1, ILDR2, ERRFI1, SHROOM3, MINK1, CANT1, GPR62, SNX6, POLG, SH3GLB1, SACK1H, SH2D3C, MTMR12, RALGAPA2, CDCP1, PDE12, MARCHF7, H6PD, DMRTB1, SH3PXD2B, MGAT5, TRNP1, RER1, IQGAP1, FHL2, RASGRF1, PNRC1, SRRM2, PFDN1, AFF1, USP12, MLF2, TRIM14, SACK1E, ELOVL6, BAIAP2L1, ANKRD9, PI4K2B, RNF121, CLTB, VMP1, ARHGEF17, RBMS1, C1QB, MARK2, SMIM3, MAPK12, RPS6KA5, ITPR1, LCOR, SNX13, CRYBG1, ARSA, HYAL2, CEPT1, SYPL1, SPRED1, TTC7B, USP43, DYRK3, OSR1, MAGI1, TKT, GLB1L, KRTAP5-6, ADGRA3, TRIB1, TGM2, CABLES1, MBNL2, UBTD1, CCDC6, KLF9, CDH1, TGM7, SUPT3H, PTPN13, USP27X, VEZT, FGD6, DST, TIGD5, PRSS8, ZNF7, DGCR2, JAM2, AIG1, JAG1, TMCC2, B4GALNT1, CTDSP1, CYB561, STK24, PITPNC1, DOCK9, TMCC3, RSAD1, CHTF8, SOX5, ELMO3, CAMSAP2, PTH1R, IL17RD, TCF3, SMAD1, NR4A3, GTF2IRD1, RAB3IP, TLE3, TAOK3, OSBPL6, GPX4, LSM14B, MAPK10, HAS3, MCU, UVRAG, FRYL, LRRC8A, DGKD, COL9A3, TMEM229B, NIBAN2, TERF2, KCTD1, CBX2, ALG9, TAMALIN, EFNA1, EFNA5, NINJ1, NALCN, SMG5, SLF2, MYO1C, NUDT21, HIVEP2, LEMD1, LMTK2, CCDC85C, MTA2, FOXN2, AAAS, HAPLN1, ABR, PCOLCE2, TMEM97, S100A11, BMP3, B4GALT3, DDC, USP49, PAMR1, RAP1B, SMTN, HNRNPA1, SNCAIP, PKN1, TTLL3, RASGEF1B, RIN2, SH2B3, MAPK14, TGFBR3, TMEM39A, SYNE2, STK40, TULP4, RARA, ANKRD37, PCDH18, UPK1B, AREG, TAF6L, MYOF, CDC42SE2, CAPN5, SLC12A8, ST3GAL6, SERP2, SRRM1, LOX, MTMR4, IFRD2, MSI2, HBEGF, TSHZ1, FURIN, DDX6, EMP1, PHOX2A, BBS12, KMT2A, ZNF710, SUSD3, ARL10, FANK1, FLT1, TRIM2, TMEM88, AKAP13, ZMIZ1, PODXL, DENND2C, RAD9A, ARSG, INPP5B, HMCES, KLHL17, RRAD, KDM3A, SORL1, ITGA3, USP42, KIAA1328, CLVS1, KRAS, TM9SF1, RERE, MUSK, DLX1, TTC28, CDKN1C, MTCL1, HSPA8, MICAL2, COL1A1, ATRAID, CHD4, WDR20, BAIAP2, ETFB, YWHAQ, SFT2D2, KLHL21, SLC9A5, HR, GABBR1, SENP6, HS6ST1, SHANK3, USP7, DCPS, LEPR, AKAP6, ENC1, CSNK1E, RNF4, SORT1, OAZ1, SLC39A11, PKD2L2, NECAB3, FZD1, RUNX2, LIMK1, SH2D6, ANKH, MICALL2, NUS1, ZBTB2, KCTD15, ATP6V1G1, KCTD6, MFSD12, ANXA5, EPHA2, CNTFR, PCGF3, PPP1R2B, OCIAD2, DYNLT4, ABI3, PRCP, LRRC4, BCL6, CHMP6, CACHD1, ACTR3, TSGA10IP, PIEZO2, GHR, ATG9B, COG7, MAPK1IP1L, FHIP1A, TJP1, SOAT1, MPZL1, HNRNPUL2, PTPN21, FBXO28, LRATD1, FAM124A, SEMA6C, FDX1, UBE2G1, SCHIP1, CNNM4, CASTOR2, SETD1B, MIDEAS, GNA14, FASTKD1, SERPINE1, GNB1, SULF1, GPRC5B, SLC39A14, TIAM2, RAI1, SPRY2, NEO1, IGFBP2, DNAJC17, UBQLN1, HMG20A, PAWR, UNC93B1, MIA2, TUBA1C, RNF217, ACBD4, NET1, CDC14A, RASA2, POMGNT1, PIAS3, ZFAND3, HMGCR, XPOT, ARHGAP29, ARF6, RNF169, TMEM164, SPHK2, PLSCR1, DIXDC1, ZC3H8, INSYN2A, P3H1, ANKMY1, SGSM3, TP53BP2, SAP30BP, GP9, CDK18, NCOR2, ATG7, TNFSF11, BCL2L2, SCG5, MEX3C, HSPA2, CALM2, CYP2R1, KRT80, CD44, SCMH1, FOXA2, C1orf56, BNIP2, PTGER4, NSFL1C, NDRG2, ZNF777, PTP4A2, HMG20B, DYNC1I1, LMOD3, HLCS, EIF4A2, BACH2, DUSP5, FOXP1, PPP2R2B, QSOX1, PCGF2, PHLDB2, SPEF1, HPDL, CAMKK2, TEAD1, PTK7, PDE7B, NFIX, DDI2, SMNDC1, COL4A2, NACC1, STK10, MPRIP, UNC13D, SRC, PCYOX1L, ARID5A, MRTFB, ATP2B1, MEF2D, PKP3, SOCS5, WFDC2, NANOS3, SNX9, SKI, SCAMP1, TRIM8, LFNG, PTPN3, EPGN, FAF2, ZNF292, REPS1, ENPP2, ADAM9, TPM3, FOXO1, TEAD4, ADGRF1, PIAS4, DYSF, UFL1, RORB, RNF103, TUBB6, ADGRG1, MYH9, BRD3, TEC, TMEM51, UTP11, ITPKB, ROBO2, STRADB, RPA1, NHSL3, ZC3H12A, SRCAP, EIF4B, ZNF395, PEAK1, F3, RNF139, H1-6, ZNF703, PNPLA2, TPBG, TCF4, PIP4K2B, RGL1, ZNF608, STIM1, DNMBP, EPHB4, TNRC6B, WNT5A, SCAF11, KMT5A, RHBDF2, PDE4B, DNAJA1, SIPA1, CDO1, HS2ST1, RBM47, NOTCH1, RGMA, DLK2, FZD8, PRSS22, EIF4G1, HK1, TIFA, TNKS2, MTHFR, TGIF1, MLXIP, GRAMD2A, PRP4K, LRIG1, XPO7, SUSD1, ANKS1B, SKA1, SGMS2, IL1R1, CRB2, FOXA1, CLN3, ADGRB2, LHFPL2, ZNF397, PTP4A1, RBP1, GTF2H1, THAP2, SPP1, DIPK2A, TNIP1, PDE4DIP, FHOD3, UCK2, RPS14, SPTBN1, ANKFY1, ANKRD44, TSPAN4, THSD7A, MFGE8, HIPK1, GCN1, PSMB7, PPP2R2D, TNFAIP8, SMAD2, RBM33, SAMD4A, FGF18, TNS3, ONECUT1, ANTXR2, GRAMD4, GRAMD1A, PRKAB1, SCAP, RHOG, LIMD2, YWHAZ, UBE2Z, HNRNPA3, SND1, FAM110A, NEK6, AP2B1, PPP2R1B, MAGOHB, BCL2L15, AMN, MMP23B, ITPRIPL2, KBTBD2, MEPCE, AHDC1, NAB2, ARSJ, CEP164, CDC42BPB, B3GALNT2, INPP5F, COL12A1, CDK6, PER2, PPP1R15B, SH3BP5, DERL3, COX20, CENPV, HMGCLL1, KCTD3, MYH10, USP47, C4orf51, RFTN2, PGF, KCNK5, HM13, CREB3L1, RNF43, NID1, FNDC3B, SP110, CYP2S1, MOB3B, TENM3, HOOK2, KCNN4, NRDE2, TACSTD2, AFDN, ACLY, CCNF, DENND4C, MAML3, ERN1, ELK3, PMEPA1, ANXA11, SEC11C, ANAPC4, TMEM79, INTS12, S100A2, ADAMTSL5, KCTD11, DISP1, DAB2IP, LRP5, PPFIA3, UBE2C, GEM, SIX1, PRKCA, RHOBTB1, DOCK4, PLAUR, MTSS1, TSC22D2, CLMN, PPM1E, NXN, MYO10, NEDD4, NAV1, MARCHF6, DEDD, PHF23, ABHD12, HTATIP2, LRRC14, BMAL1, OTUD4, MTFR1, PLAAT5, SVIL, CDC42EP4, SORBS1, ZFTRAF1, DUSP18, SOX9, COQ2, PALM2AKAP2, GLIS3, PRDM1, NCAPD2, CD9, SOCS2, RABEPK, STARD4, ARHGAP18, SNX11, ACVR1, CFLAR, UBE2L3, HPN, RNF44, MYEOV, GNAS, PYGM, PPP1R3B, DSE, FAM43A, CLDN6, MICAL3, RPTOR, ARHGEF28, VANGL1, PIK3CA, BBOX1, C1orf198, NPAS3, EEPD1, CORO2B, PKN3, EPN2, AGAP3, KDM2A, TFG, STK38L, SPACA6, WDR11, ABHD2, SRGAP1, CALM3, ZDHHC13, CDK19, IGSF8, TAFA5, ATN1, LRRC8D, SLC12A2, SAMD5, PLEKHG3, CAPN12, TBCCD1, FHL3, FOXC1, C9orf153, RPS6KA1, ITGB7, ARPC2, PTGFRN, ZDHHC3, CFAP52, GATA3, SLC66A2, EPS8, VGLL4, SLC35A1, SYTL2, CCNI, SHF, S100A4, NPRL3, GSE1, GAS2L1, GOSR2, LRTM2, CMYA5, MCHR1, LMAN2L, DOCK1, PAM, STIM2, ASIC4, TRAPPC12, PRKCD, ATF6, LDB1, LTBP3, PABPC4, N4BP3, C1orf21, RGMB, STK39, SEPTIN9, FES, PGPEP1L, TTLL5, SGPP2, GALNT2, RAB31, CNOT6L, GSG1, ZNF35, HRAS, AMOTL1, WDR26, EML1, BLCAP, MECOM, ZNF217, GPD2, BCAR3, NAA30, TANC1, WNT5B, PPP1R3G, SMAD3, STK16, HK2, CREB5, ANP32A, KLHDC10, ST6GAL1, MCFD2

Column: 13148_2024_1623_MOESM1_ESM.xlsx-Supplementary_Table_7-Unnamed_64
Genes (931): PLPP3, TGFB2, ARHGAP23, ZNF787, MFGE8, EPHA2, CREB3L2, RARA, GPRASP1, NOTCH1, CENPV, KIAA0319L, ISCA1, CD9, CDC42SE2, NDFIP2, SEC61A1, SIPA1, ACLY, PRDM1, PTP4A2, UNC93B1, FAM110A, FNDC3B, KDM3A, DERL3, TGIF1, TRIB1, FRYL, CDO1, SYPL1, MMP23B, DNAJC17, POLG, KCTD6, RILPL2, RPL17, AMOTL1, DSE, CEP43, ALPK1, RPL27, VGLL4, CEP112, DHCR24, CDK18, MAP3K11, ATRAID, EPN2, IGFBP2, WNT5A, PAMR1, MAST4, TOR3A, UVRAG, RFC4, GEM, TERF2, CLN3, TENM3, CNIH3, ARHGAP18, USP6NL, SCAF11, ADD1, PODXL, REPS1, DDIT4, GRAMD4, SLC16A1, SH3BP5, F3, DUSP4, ZNF397, ATN1, MTSS1, SKAP1, CEPT1, YWHAH, DLK2, FHL5, SORBS1, RHBDF2, SLC66A2, GNAS, PIP5KL1, MAPK11, MAGI1, BHLHA15, ZDHHC12, TNIP1, NSD3, ST6GAL1, TJP1, UTP4, GCN1, TAOK3, TTLL5, SLC29A3, USP42, MAPK1IP1L, HYAL2, SLC16A6, LRRC8A, PLEKHG3, EZH2, TTLL3, OTUD4, XPO7, MTCL1, CDC14B, YDJC, ITGA5, ARL10, AP1S1, WNT10B, DEDD, EPB41L2, CDKN1C, CUX1, RFFL, CTNNA1, PTPN3, PIK3C2B, USP46, MICALL2, SART1, KLHL17, ZNF395, YWHAE, SELENOM, SDC1, XYLT1, PRKAB1, EPHB4, NALCN, CRB2, SIPA1L3, LCOR, ACTN1, SEC11C, CDK2, PPTC7, GRAMD2A, ZC3H12A, PCBP4, PLAAT5, PAM, CIRBP, REEP3, VEZT, LEP, ERRFI1, AXL, MMP14, PNPLA2, CADM1, YWHAZ, EREG, MEF2D, TNRC6B, STX16, AP4B1, POLR3E, BCL2L2, NFYB, MRPL1, COX7A2, PPP1R12A, HK1, LURAP1L, QSOX1, CORO2A, MYH9, DUSP2, PXN, INPP5B, PRRX1, PSMB7, PKN1, RBM47, EPC1, RPS6KA5, PRKAA1, PCGF2, WNT7B, MAGI3, SOX21, SPP1, STRADB, HMGA2, MPZL1, BMAL1, DOCK9, TP53BP2, PCDH18, LEMD3, ANGPTL4, FHL2, FOSL1, TMEM63A, CASZ1, PGPEP1L, MAP4K4, DKK3, UTP11, TEAD3, TXNRD2, SBNO2, MSL1, EPHB2, ATG9B, IFITM10, MYH7B, LRP5, PRKG2, RASD1, SKI, TSHZ1, NAV1, VAMP4, PTPN9, MAPK7, CDK9, TMEM106B, CLMN, PHOX2A, PLEKHA2, ERC2, RNF225, SEPTIN9, CANT1, EPB41L1, CASTOR2, GATA3, DDX6, SDCBP, ASAP1, MEX3B, PIP4K2B, NET1, EXOSC7, CUEDC1, EIF4G1, UBE2Z, SCMH1, SLC35A1, SOCS5, CSNK1E, GPR153, PHLDB2, NINJ1, SRRM2, PHLDB1, VCPKMT, MTFR1, FHOD3, TTC7B, CCDC42, CIC, FHIP1A, GLB1L, RRAD, SLC35B3, SMAD2, GSG1, C1orf53, CCNF, ANKRD50, NSFL1C, SYNE4, CCDC85C, TWF1, DST, CDH3, NEDD4, EPB41, PTPRF, KCNK5, PARP16, NFE2L2, B3GALNT2, PLP2, NHLRC1, CCDC198, KCTD1, INSYN2A, CDC42EP4, ANKH, KCNQ5, COL4A2, SH3RF1, SH2B3, PIGL, SMAD1, F2RL1, SCARA5, FAM193B, LRRC8D, ZDHHC13, PRSS36, LRRC24, SP110, ARL5A, CILP2, HAS1, PSMA7, CLMP, NHSL3, P3H1, CAMK2D, GNB1, TSLIG3B, LCMT2, TRAM1, EPS8, SLC37A4, RBPJ, ECE1, SMG5, KCTD3, SUSD3, SLF2, ZNF217, RNF43, TKT, PHGR1, KBTBD2, DBP, GALNT2, TTC33, STK24, LIMK1, FRZB, FAM13B, AMN, EIF5, KMT2A, LPP, SRRM1, WNT10A, MTA2, ENPP2, LDB1, RRAGC, CHPF, NPAS3, RAB43, CCDC192, TAMALIN, RER1, MED13, WARS2, PTMS, AKT2, LRP6, CRYBG1, NPRL3, RAI14, TATDN2, ARHGAP5, PARD3, BCAS1, PER2, CDC42EP1, CLDN6, TEC, MYO1C, ARHGEF19, PPP2R1B, ZNF100, ARID5A, NR4A2, LDLRAD4, NUDT21, REEP4, KLHDC10, HAS3, GABARAP, ETS2, OSBP2, USP7, E2F8, ITGB1, H2BC4, RUFY1, ADGRA3, STIM1, CD276, USP47, DIDO1, SNX6, JAK2, ADAM9, NID1, COL1A1, PDE4DIP, GPRC5B, AGAP3, SOX5, UGDH, UNC5B, ARHGEF40, CBX8, ABCA3, KCTD15, HOOK2, RFESD, LFNG, B4GALT3, LHFPL2, CAV1, SEMA6C, NADK, ADGRG1, ASAP2, COLGALT2, HNRNPU, ETV6, STYK1, HLF, MFSD12, DOP1B, SH3GLB1, SLC35D4, OSBPL3, ABHD2, TUBB6, LEPR, NRP2, DENND4C, CEP164, IL1R1, CCND1, EIF2B2, FRMD4A, SH3PXD2B, PBX1, PRP4K, PTPRM, ANKFY1, TPM3, MECOM, HS3ST3B1, STAT6, CDK19, HNRNPA3, DDHD1, CAPN12, PCYOX1L, DAB2IP, MIA2, TBC1D2, MSANTD2, ADAMTSL5, CCNI, SLC1A3, CSK, DOCK4, STK40, ITGA3, DLC1, QSER1, HNRNPA1, TRIM2, ARF4, PPP2R2D, SRC, ERN1, CDC42BPB, ATP1A2, CALM3, EPG5, ZDHHC21, ACVR1, RAD9A, FOXP1, PPP1R36, CFLAR, CSNK1A1, SMPD3, DCTPP1, GSTT2B, LRRC8C, GRAMD1A, ANO6, UNC13D, PPP1R3G, CREB5, HMGCR, ANKRD35, LIMA1, SLC12A8, NEO1, MAPK14, MTMR4, RAB3IP, PCDHGC5, PGM1, GPD2, EFCAB14, CYSTM1, SOCS2, C2orf72, TMEM131, LRRC4, PEAK1, NIBAN2, PLPBP, ELOVL6, FBXO24, CDC42SE1, ADGRL3, NFIX, DLX1, ILDR2, IQGAP1, DNAJA1, FTO, TNK2, ABR, NRIP1, BAIAP2, NECAB3, SP7, SERP1, MTHFR, CREB3L1, SLC19A2, SLC22A8, MARCHF6, CLTB, SERPINE3, SMIM43, PPP1R3B, STK38L, IFT20, EFNA1, MYO10, ZNF608, ELMO3, NTMT1, SPSB1, MLXIP, GABBR1, SCAMP1, MICAL2, B4GALNT1, DZIP1, AREG, ANKRD9, RALGPS2, TBCCD1, SHF, ZNF581, PTK7, SHROOM3, DOCK1, C20orf144, HBEGF, KLHL21, TEAD4, ZFC3H1, DENND2C, S100A2, UBE2C, ARPC2, ST3GAL6, AMFR, RPS6KC1, SAMD4A, MUTYH, S100A11, ADGRB2, PTPRS, ACOT7, IL6R, RAB31, TMEM79, FBXL14, SLC25A17, PRDX6, XPOT, COL9A3, TENT5A, PTPN13, ITGA6, BCL6, SOCS3, PKP3, PTMA, TCF4, CACHD1, DMRTA2, ARHGEF28, MICAL3, RALGAPA2, PAOX, CDK17, TTC6, ST3GAL1, HMG20A, PLEKHA5, RREB1, MSH3, URGCP, DLG3, CBARP, HPN, SVIL, TANC1, VANGL1, MGA, SIX1, DLX2, STN1, HTR2A, UBL3, CDCP1, CAMSAP2, MYOM1, DVL3, BCL2L14, SERP2, GOSR2, TACC2, TMCC2, BTBD19, CMTM7, DISP1, OAZ1, TFG, ZFTRAF1, RPS6KA1, PTH1R, GNAQ, CMYA5, MSI2, SPRED2, HIVEP2, MYO1E, ATF6, TAB1, RNF217, BCAR3, ABI2, HIPK1, GLDC, TNFRSF21, CCDC102A, RBM15, TSPAN14, SKIL, LTBP3, SYNE2, PDE4B, GRHL3, PPP2R2A, SLC9A5, H1-0, ARSJ, IGF1R, ZC3H6, PLSCR1, PTPN21, MYOF, HLCS, FURIN, HIVEP1, LIN7B, RNF103, RHOBTB1, RNF139, CDH1, HM13, OSBPL6, ABHD12, TSC22D1, ITGB7, AFDN, SIM1, HMG20B, EMP1, CD44, HTATIP2, SF1, TUBA1C, EFNA5, ZNF7, ARHGEF11, TLE3, ITPR1, KIAA1328, RIN2, PHB2, IRGM, L3HYPDH, MTAP, WFDC2, HEXB, ZNF746, FRMD4B, THSD4, CHD4, ARSG, ZMIZ1, PPFIA3, SLC4A4, PKP4, DDX39B, MEIS2, ZNF316, RUNX1, TRMT9B, AMOTL2, EHD2, SMAD3, UFSP2, LRTM2, AXDND1, CLDND2, ATP5MJ, BPGM, ANKS1B, RASSF6, ANXA11, CASP3, EIF4B, EEF1D, SPTSSA, NCOR2, POMGNT1, SYNJ2, SNCAIP, SPRTN, PRKAR1A, MCU, DIXDC1, DNMBP, KDM2A, CTIF, PSMA5, RASGEF1B, LITAF, SYTL2, CACNB1, GMDS, CCDC6, DDI2, PCGF5, ANTXR2, RPP25L, TGM2, RNPEPL1, NR2F2, FZD5, HIF1A, PDP1, SPINT1, GAS2L1, IFRD2, USP43, RPTOR, COQ2, TENT5B, HSPA5, GSN, HADHB, MAGEF1, MAPKAPK2, SCHIP1, ALG9, TAFA5, ZNF827, PEAR1, PTGFRN, TAF4, ROBO2, KCNN4, SLC39A10, FEM1B, KDM2B, TRERF1, PLAT, SPRY2, SACK1E, TRIM8, UBE2Q1, ANXA5, SYNGAP1, CXCL12, SLC35F1, H6PD, SRGAP1, TCF7L2, PITPNM3, XXYLT1, TNFSF11, ARHGAP29, NEK6, PPARGC1B, SHLD2, LAMB1, FASTKD1, ATP2B1, TMEM184B, PRKCD, MGAT5, PDE7B, CENPS, CAPZA2, ARHGEF17, ACVR1B, DLG5, SYNM, LRATD1, HMGCLL1, SPTBN1, GLIS3, LIMD2, PCOLCE2, RNF44, DUSP7, RPRD1B, CYP2R1, SERTAD2, PHC2, ETHE1, MARCHF7, PKD2, PLA2R1, RSPO1, ANKRD2, TNNT2, XKR6, SLC25A43, CENPB, ARRDC1, NXN, HS6ST1, ABI3, SHH, FHL3, MAB21L1, RERE, TTC7A, IL17RD, PIM3, MIDEAS, ARHGAP20, NDST1, PTP4A1, FES, MRPS6, MARK2, ZNF697, LOX, ARF1, PLAUR, HOMER1, SMAD7, WDR20, RAB30, PIEZO2, RBP1, INPP5F, RYBP, PRSS22, CDK2AP1, KMT5B, PRXL2C, TMEM268, BRD3, CAPN5, ZFAND3, PANK2, TRAPPC12, PADI3, MRTFB, EML1, CNNM4, MLEC, SPRED3, ZFR, DDC, ARL4C, SULF1, FGD6, ITSN2, HEATR5A, TMEM88, BAHCC1, RHOG, TES, FLT1, TMEM39A, CDK6, TNS3, LIPE, SNX13, CAMKK2, SLC7A11, PMEPA1, GCH1, SAP30BP, SCAP, TSPAN4, HNRNPUL2, PCNX1, NPNT, LRIG1, TUBA4A, HRAS, SLC39A11, RMND5B, DNAJB12, H2BC21, AP2B1, STK10, ITPKB, PLEKHH1, ZNF35, TENT4A, UCK2, EPS8L2, AHDC1, CHIC2, HSP90B1, VMP1, UBE3D, TCF3

Column: 13148_2024_1623_MOESM1_ESM.xlsx-Supplementary_Table_7-Unnamed_71
Genes (898): CXCL12, ZNF710, ARHGAP29, DOCK4, TES, EFNA1, KDM2A, RNF121, CDC14B, CTF1, TSGA10IP, CAV2, TCF7L2, SPRED2, GPR150, ITGA3, SNCAIP, ADGRB2, CANT1, ACVR1, SENP6, CREB5, RAD9B, GNB1, AMOTL2, DLX1, TCF3, NAB2, UBE2Z, ABHD2, MAPK10, MSH3, COG7, TAFA5, TPM3, INTS12, SPHK2, EIF4G1, CMIP, S100A2, WARS2, UTP11, GPD2, IFRD2, CCDC192, UGDH, SERP1, TMEM164, SAMD5, MAPK7, MED13, UBE2G1, NALCN, DIXDC1, TENT4A, ITGA6, SCMH1, RNF225, ST3GAL6, ROBO2, RAB31, RNF44, SRCAP, CAMK2D, ST6GAL1, ITPKB, MAVS, DDI2, USP7, VTI1A, RAI1, FAM20B, VCPKMT, ADAM9, CDK6, GNAQ, SUSD1, ITGB7, KLHL21, DGCR2, PSMA5, NEK6, SACK1H, KMT5A, STK39, F2R, MECOM, EFNA5, SMAD3, PRKAA1, EEPD1, PKD2, LIF, TENT5A, MSI2, SULF1, ITGB1, AKAP6, SLC4A4, GLIS1, SMAD2, EPS8, GTF2IRD1, MYEOV, PPP1R3G, SLC39A11, MEPCE, TTC7B, HEYL, MSANTD2, DUSP4, MYC, IRF2BP2, HTATIP2, PTK7, BBS12, SMAD7, PTP4A2, RAI14, KCTD3, CCNI, SEPTIN9, SMIM29, BMAL1, FHIP1A, CYP2R1, MYH9, NADK, PIGL, ERN1, SKIL, TUBB6, TPBG, CDC14A, FTO, EXOC8, RUNDC1, NINJ1, SYNE2, PER2, PTPRS, PLPP3, AKT2, ARF1, FAM110A, MTHFR, SPTBN1, KDM2B, SMIM3, RPRD1B, C1orf21, USP6NL, LSM14B, TRIM8, PMEPA1, PLA2R1, UNC5B, AKAP13, MFGE8, PSMB7, NCOR2, WNT10A, NEO1, HMGCLL1, KBTBD2, FURIN, ZNF7, ANO6, TMEM88, HMGCR, WNT5A, SUSD3, MAGI1, SCAF11, PDK1, FOXO6, ABHD12, SEC11C, SLC16A1, ITPR1, DOCK1, MKLN1, TNK2, ZFHX3, PITPNM3, NFE2L2, RRAD, GNAS, TLE3, MYH7B, DNAJC3, MET, S100A11, NR2F2, NCOA2, GSN, FNDC3A, YWHAE, FHL3, MSRB3, EZH2, MAPKAP1, PLAT, HADHA, CAPN12, ZNF608, LIN7B, ACTR3, SGPP2, SLC39A14, GHR, FRMD4B, IL1R1, TNS3, EPHA2, KCTD15, RER1, MGAT5, NUS1, DVL3, WFDC2, GSTT2B, MGA, DIDO1, LOX, USP46, FAM193B, CACHD1, RBPJ, PEAK1, TCF4, SIPA1L3, USP42, CRYBG1, RUNX1, FAF2, PPFIBP1, SETD1B, HSPA5, MYO10, TRIB1, RIN2, TGM2, SH2B3, MYOM1, PTPN3, SH3RF1, JMJD1C, FOXN2, PODXL, MTA2, NFIX, SH3BGRL2, ZNF217, FANK1, PHOX2A, CTIF, SLC7A11, ARHGEF28, AHDC1, TNIP1, LHFPL2, TP53BP2, SORBS1, NFYB, LRRC8A, PLAUR, UNC93B1, RSPO1, PADI1, TTLL5, MPRIP, NET1, SIPA1, PRKCD, EIF4A2, TEAD1, TIAM2, PTPRM, ZFAND3, BMP2, DERL3, FBXO28, CLVS1, TTC7A, ACLY, PHLDA1, TMCC2, INPP5F, LITAF, ZFP36, NSD3, SLC12A9, GLIS3, MARCHF6, GALNT2, GABBR1, ELK3, BCL6, PPP1R2B, ANXA5, TERF2, CDH3, PDE7B, ISCA1, NOTCH1, ERC2, TTC28, LIMK1, TACC2, TNKS2, HS2ST1, SERTAD2, TMEM39A, CUX1, QSOX1, NUP210L, ARL10, HBEGF, SPESP1, MAP4K4, MYL12B, CFLAR, HMG20B, ASAP2, BNIP2, SCAP, ITPR3, CDC42EP4, GRAMD2A, TRAM1, ZNF397, ZBTB7A, SAMD4A, MIDEAS, PLAAT5, PIK3CA, CSK, CMYA5, ADGRA3, MICAL2, KLHL17, ENPP1, TMOD3, RGL1, FANCC, NHLRC1, HTR2A, ATN1, BAIAP2, N4BP3, MTCL1, DST, PIEZO2, DLG5, GLUD1, REEP4, DHCR24, CTDSP1, TJP1, FRMD4A, ATF6, SERP2, TNRC6B, PRKCA, ATG7, RPS6KA1, DMRTA2, MICAL3, FAM43A, DNAJA1, NDRG2, SLC12A8, USP47, WNT10B, HSPA2, UBL3, GSE1, NDFIP2, B4GALNT1, RASD1, PAMR1, HOOK2, ZFTRAF1, GRAMD4, DKK3, PPP1R3B, CABLES1, TENM3, PCGF2, NANOS3, SLC39A10, CD9, NPRL3, EML1, LRATD1, CREB3L2, ARF6, NRIP1, ACBD4, KLHDC10, ZDHHC13, SH3BP5, STK38L, TEAD4, TBC1D2, RPTOR, MYO1E, DYNC1I1, MICALL2, EPN2, SLC25A26, OTUD4, MAGIX, MAP2K6, PRKAB1, SRC, MAPKAPK2, SLCO5A1, FASTKD1, PTPRF, KCNK5, MPZL1, ABI3, ARSG, TAMALIN, LCMT2, PLEKHA5, SIM1, DLG3, SYTL2, WNT7B, CMTM8, MSL1, GPX4, PCYOX1L, ANTXR2, ANKS1B, XKR6, CDH1, RPS6KA5, COL4A2, ILDR2, SRD5A1, OSBPL3, MINK1, PARD3, LRP6, RBM47, SVIL, CLTB, OSBPL6, PPFIA3, CTNNA1, INPP5B, DLK2, FZD1, PRRG4, GCN1, SLC22A8, ARHGAP18, ZNF697, RALGAPA2, DUSP7, CCDC102A, UNC13D, CDC42BPB, PCNX1, PCOLCE2, SHANK3, ACVR1B, LTBP3, GRAMD1A, SNX13, SFT2D2, DEDD, SH3GLB1, MAPK4, ANKFY1, GOLIM4, GLDC, UPK1B, TSPAN14, TTC33, PEAR1, GEM, GPRC5B, CEPT1, CNNM4, PDE4B, CDK2AP1, TANGO6, HK2, GCH1, DENND2C, C4orf51, PTGFRN, ZNF853, PRSS36, ARID5A, NAA30, EPB41, YWHAZ, ANGPTL4, ENPP2, RNF169, PTPN21, XYLT1, COQ2, JAM2, ASIC4, SIX1, LRIG1, ELOVL6, LFNG, RAD9A, MARK2, MTSS1, CRB2, XPO7, SNX9, SEC61A1, ARHGAP23, VEZT, LRRC59, PTMS, CLMN, HEXB, RASGEF1B, MOB3B, TSPAN4, IQGAP1, VANGL1, MTMR4, NHSL3, CD44, ARHGEF11, MYO1C, SCAMP1, PKN1, ARHGEF17, UBE2Q1, CNIH3, TSC22D1, H6PD, STXBP4, ARHGEF19, F3, GREM1, CAMKK2, RAB3IP, ECE1, SLK, SYNGAP1, AFF1, PLEKHG3, ARHGEF40, GRHL3, FRYL, SEMA6C, NID1, BLCAP, LMTK2, GAS2L1, IL6R, WDR20, SCARA5, H2BC21, LRP5, IGF1R, ATP2B1, DOCK9, CORO2A, SPRED3, KCTD6, PLPBP, CDK18, TMEM79, TXNRD2, ITSN2, NIBAN2, NHSL1, TTC6, DYRK3, TANC1, FOSL1, TRMT9B, RNPEPL1, RHOG, GLB1L, FGD6, CASTOR2, SH3PXD2B, ADGRG1, TNFRSF21, ASAP1, KDM3A, TFG, MLXIP, NSMCE2, PIP5KL1, ABR, ANKH, RASSF6, MBLAC1, COL9A3, SAP30BP, TEAD3, ENC1, TMEM63A, SRRM1, REPS1, SLC66A2, ATG9B, TMEM184B, TRIM2, HMCES, SDC1, LEPR, ARPC2, ANAPC4, CDCP1, PGM1, C1orf198, PRKG2, CALM3, TRAPPC12, BPGM, ANKRD50, EPB41L2, PARP16, ADD1, NPAS3, SLC19A2, YDJC, GPR153, STK10, MIDN, PLAC1, IL17RD, PPM1E, KCTD1, KCNN4, XPOT, DAB2IP, ANKRD35, ACTN1, AFDN, GAB1, SOX5, DYSF, PTPN13, EPHB4, USP12, SEC24B, PKP4, LDLRAD4, MAPK11, FNDC3B, TAB1, ELMO3, POMGNT1, MAPK1IP1L, SLF2, LDB1, LIMA1, VAMP4, FMNL2, HMG20A, MIA2, PPP2R2B, ZMIZ1, TMEM97, PTH1R, DOP1B, MBNL2, SPRED1, HSP90B1, IGFBP2, HRAS, UBE2C, FGF18, RARA, TAF4, EMP1, B3GALNT2, SMAD1, SYNJ2, RHBDF2, PI4K2B, USP49, LPP, AMOTL1, MEX3B, DGKD, ANKRD37, ANXA11, HIVEP1, BACH2, VGLL4, UFL1, AMN, DDX6, MAP1B, ZC3H12A, NXN, SKAP2, DSE, ADGRL3, HMGA2, FES, PHLDB1, KIAA0319L, PALM2AKAP2, CCDC85C, DIPK2A, AIG1, CHMP6, CSNK1A1, PCDH18, PPP2R2A, SPACA6, SOWAHC, CASZ1, AREG, SPINT1, MBOAT1, HPDL, TPD52, NACC1, PHLPP1, MAML3, FRZB, TRERF1, HIVEP2, ARF4, CDC42SE2, TGFBR3, TNFSF11, PPP2R1B, ARL4C, TIFA, HS3ST3A1, MYOF, POLG, UVRAG, PLEKHH1, FLT1, OTX1, PNPLA2, CDK19, RAP1B, ZNF292, MEF2D, PAM, TENT5B, NRP2, TULP4, FAM124A, ANKRD9, DUSP2, ERRFI1, GATA3, SHH, CADM1, STK24, TNFAIP8, RHOBTB1, TEC, UBTD1, FZD5, HNRNPA3, MARCHF7, HS6ST1, PDP1, HLCS, SUFU, DUSP6, LASP1, TGFB2, FHL2, TKT, NUDT21, SRRM2, ETV6, DENND4C, PHB2, DDHD1, SKI, STN1, AP2B1, P3H1, ST3GAL1, MMP23B, BRD3, MARCHF4, SLC37A4, EPC1, MLEC, STIM2, RASA2, ZDHHC12, USP27X, SGMS2, HAS3, PITPNC1, VPS13D, MEF2A, PIP4K2B, ZDHHC3, CD276, TAOK3, MYO16, AMFR, HK1, LAMB1, HPN, ENDOD1, RERE, PPP2R2D, CREB3L1, VMP1, SMPD3, TRAK1, MAPK14, ANKRD44, CDC42SE1, SOCS3, PNRC1, NEDD4, TSHZ1, LCOR, CAMSAP2, CAPN5, RPS6KC1, MTFR1, KIAA1328, GPR62, SHROOM3, PCGF3, ATRAID, CLDN6, SDCBP, NSFL1C, CENPV, CCDC6, PLSCR1, PKD2L2, UBQLN1, AGAP3, PKP3, ZDHHC21, PDE4DIP, SMG5, PXN, C2orf72, ARSJ, JAG1, POLR3E, ZNF787, SLC12A2, TMEM131, EPG5, RPP25L, HIPK1, FDX1, CDO1, H2BC4, MRPL52, USP43, SNX6, RNF217, LPGAT1, MRTFB, EIF5, CASP3, CDKN1C, HOMER1, BCAR3, SOAT1, PRP4K, NPNT, CENPB, STK40, FHOD3, RYBP, SYPL1, RNF139, HM13, TGIF1, MCU, BORCS5, CAVIN2, MAP3K11, NBEA, DZIP1, RUNX2, PHC2
